Paper: PMC13692933
Source: Rummagene, which extracts columns of genes from supplementary tables. Genes are given as human symbols even where the study used another organism, and not in the table's order.

Column: v1.xml-Table_1-Gene
Genes (21): ATF3, CCND1, CDKN1A, DDIT3, EGR1, GADD45B, GAPDH, HMOX1, HSPA6, JUN, KLHL24, MT-CO1, MT-CO2, MT-CO3, PDF, PMAIP1, PPP1R15A, RPLP0, RPS18, SNAI1, SOCS3
